Paper: PMC6915744
Gene lists read by software from the paper's tables and supplementary files (Rummagene). Names were converted to human gene symbols, whatever the organism studied; row order is not kept.

Column: 41598_2019_55453_MOESM3_ESM.xlsx-epiHCC1-name
Caption: have been identified using DNAm data. Specifically, we found two probe-sets corresponding to: (a) **3**  Supplementary file 3
Genes (18): PHYHIPL, ACSL4, SLC22A1, RAMP1, APOA5, SFN, ARL4C, GSTP1, C17orf58, SLC25A47, TIMP2, PTGDS, ENDOD1, SPP1, CLDN15, QSOX1, TKT, SHISA4

Column: 41598_2019_55453_MOESM3_ESM.xlsx-epiHCC2-name
Caption: have been identified using DNAm data. Specifically, we found two probe-sets corresponding to: (a) **3**  Supplementary file 3
Genes (56): ZGPAT, CFTR, HLF, TSPYL5, IKZF1, ZDBF2, SPART, LAMC2, CXCL12, GCOM1, IRF4, ZNF518B, NPTX2, PLTP, PCED1B, ARHGAP10, PTPRN2, PROM1, TBX15, STAG3, ZFP3, ARG1, AKAP7, SCD5, REC8, WNK2, HACD4, TSLP, DSE, CHST4, DYNLT5, DPYSL2, LAG3, ADCY5, SRD5A2, GABBR1, NRBP1, PIK3R5, SLITRK3, NDRG2, ACKR5, RMND5A, RUNX3, ADCY1, SLCO4C1, GALNT3, B3GNT7, NXPE3, CLDN10, TAL1, SMPD3, CCDC8, NTRK2, GALNT16, AEBP1, IRAK3

Column: 41598_2019_55453_MOESM2_ESM.xlsx-TCGA-LIHC-name
Caption: primary HCC and matched normal pairs and built genomic signatures of the 13,153 DMS (\documentclass[1**2**)  Supplementary file 2
Genes (47): ADARB2, GALNT15, SHISAL1, TRIM29, LRATD1, XIRP1, OTOP1, DLC1, SDK1, RBFOX3, TPO, CT45A1, CACNA1H, OR8U8, ATPSCKMT, MGRN1, DMKN, CLEC7A, OR2A25, MYT1L, NHSL3, ANKFN1, TLL1, NRBP1, CCKAR, PLXNA4, ORAI2, BANP, CMKLR1, C7orf25, CYP4F8, PAX9, NLGN1, VANGL2, PTPRN2, GRIK5, FAM180A, PRKCB, NRXN3, PDE10A, OR11L1, ZFPM2, TP53AIP1, GRIA1, FZD10, IRX4, FBN2

Column: 41598_2019_55453_MOESM2_ESM.xlsx-GEO54503-name
Caption: primary HCC and matched normal pairs and built genomic signatures of the 13,153 DMS (\documentclass[1**2**)  Supplementary file 2
Genes (34): MYT1L, PLXNA4, UNC5A, RBFOX3, KIF26A, TPO, NRXN3, WNT16, TLL1, CMKLR1, PRKCB, ISYNA1, GALNT9, APC, PDE10A, COL22A1, NHSL3, FIGN, OR11L1, PTPRN2, ADARB2, MGRN1, KIF26B, IRX4, KCNQ2, CELF6, GRM6, VANGL2, SNTG2, NKX6-2, AEBP1, SATB2, SDK1, SACK1F
